Paper: PMC11333326
Gene lists read by software from the paper's tables and supplementary files (Rummagene). Names were converted to human gene symbols, whatever the organism studied; row order is not kept.

Column: fpsyt-15-1439474.nxml-Table_2-IVs_of_Anxiety_disorders
Genes (10): ANO10, ARHGAP39, CDH8, COL19A1, DCC, FOXP1, FOXP2, LSM6, PTPRF, SORCS3

Column: fpsyt-15-1439474.nxml-Table_2-Unnamed_3
Genes (9): ARPP19, ATP9B, CAMKMT, LMAN2L, NCKAP5, SOCS5, TNS3, TSHZ2, VWDE
